Paper: PMC8329927
Gene lists read by software from the paper's tables and supplementary files (Rummagene). Names were converted to human gene symbols, whatever the organism studied; row order is not kept.

Column: pharmaceutics-13-01021.nxml--Gene
Caption: a melting curve was performed to evaluate primer specificity. Expression of the target genes (**Table 1**)  Nucleotide sequence of the primers usedZO-1OccludinIL-33TSLPIL-4IL-13IL-22IL-23IL-5IL-25GAPDH
Genes (7): TSLP, IL5, GAPDH, IL22, IL13, IL4, TJP1
